Gene lists read by software from the paper's tables and supplementary files (Rummagene). Names were converted to human gene symbols, whatever the organism studied; row order is not kept.

Genes (13): CXCL12 CD276 ENTPD1 STING1 CXCL16 CCL24 TNFSF13 NECTIN2 IL10RB CCR9 HLA-DOB CXCL5 TNFSF4
Column: 12935_2021_Article_2310.nxml--Target
Caption: (Fig. 7A). Notably, the immune correlation of the two DE-RBPs is shown in Table **3**  Immune-related markers and mechanism analysis of PIWIL4 and SUPT5HCCL24CCR9CXCL5CXCL12CXCL16IL10RBPVRL2CD276ENTPD1TMEM173TNFSF4TNFSF13HLA-DOBTem CD4 cellsTh2 cellsTh17 cells

Genes (1529): RAVER1 POLR2L SMN2 TRMT6 DDX39A PAPOLA PABPC1L RPL24 SF3B6 LSM6 SETD7 GNL1 PABPC1L2A C1D NOP58 PTBP1 SRSF6 TDRD10 EXOSC9 DDX51 CAPRIN1 UTP14C BUD13 RPL10 TARS2 EZH2 BRIX1 TRA2A TIPARP ZFR FYTTD1 POP1 GEMIN4 DXO PPAN ZRSR2 IPO4 NKRF DALRD3 RBM11 MRPL21 RBMY1D PTGES3 POLR1E DDX50 FAM120B EIF2AK3 RPS10 RPS21 SRSF12 HINT3 INTS7 UNK DARS1 TDRKH DHX34 TRDMT1 CPSF1 RPP14 MTRFR PABPN1 RPUSD1 YARS2 SNRPF RNASE7 G3BP1 URM1 ZC3H12C GSPT1 SNRPA1 HNRNPL CACTIN TIAL1 TLR8 TDRD15 SRSF11 AFF2 SRA1 SFPQ C2orf15 UBAP2L HELZ2 STAU2 ZC3H8 HNRNPD POP4 RBM43 DAZ2 RNASE3 CCNT1 MAGOH SNRPB PTBP3 MRPS6 MRPS27 CALR3 TDRD12 PRPF38A ARHGEF28 EXOSC3 MRPL33 EIF4A2 SUPT4H1 GNL3L ZCCHC3 RNF113A RPS13 PRR3 CCAR2 TNRC6C MRPL48 SNRNP48 GNL3 RPL9 HNRNPDL UNKL RIOK2 NSUN4 RBM17 ZNF622 SNRPB2 MRPL42 AEN ZC3H11A EIF3L CAPRIN2 HNRNPR TRPT1 HEXIM2 ZC3H14 CARS1 TXNL4B DDX59 MPHOSPH10 TUFM ZC3H15 EEF1B2 RNASET2 EIF2S3 RPP30 SIDT2 CCAR1 DDX52 SETD1B WDR46 GTPBP10 MEX3C NHP2 NOL3 TRMT61A RPS27 U2SURP OAS2 MTIF2 TFAM FBLL1 IFIT2 DENR ZNF346 UHMK1 URB1 DDX42 SRBD1 DICER1 NOLC1 SMG7 PNO1 RPL7 NSUN5 SNRNP200 NSUN3 MRPS33 PQBP1 RPL15 TARBP1 SWT1 ESF1 PTCD2 PNLDC1 LCMT2 LSM4 TDRD9 SMAD5 RC3H2 PABPC5 UTP3 NELFE RBM38 RPS8 RPL7A RBM48 NOL6 SNRPN QRSL1 KRR1 ZC3H12B AIMP1 SNRPG IGF2BP3 TRIM71 NOCT TNRC6B RPL3 MRPS31 RPS7 PRPF4 PPP1R8 RBM15B POLR2K RNASE13 PABPC4L RNASE4 PARK7 DHX36 GNL2 LUZP4 MRPL46 TDRD6 RPL31 MYEF2 REPIN1 EIF4A3 ZC3H3 PDE12 CLK4 TRA2B EIF4H SPATS2 ESRP2 NOP53 RNASE8 MTG1 CHERP YTHDC2 PABPC1 RPL23A SNRNP27 ZNHIT6 NARS1 SCAF1 MRPS28 MRPS9 METTL5 MRPL16 R3HDM1 TFB2M RPP21 MTHFSD RNF113B DNAJC17 TRNT1 EEF1A2 ADAT1 NOB1 TRMT10B EIF4ENIF1 PCBP4 CSDE1 RBM46 EIF4B RBM47 RBM10 TRIT1 HNRNPAB PNRC2 OASL CELF3 HEXIM1 SSB MBNL3 HDLBP GTPBP1 SRRT MRPS18B RPS28 IFIT1B FUBP1 CLP1 SNRNP25 AGO1 TGS1 LARP4B XPO1 TAF15 MTREX THOC3 MTPAP ZC3H6 SRRM4 RPL6 ZCRB1 SMAD6 RPL36A IGHMBP2 INTS4 RPL26 ZCCHC13 EFTUD2 THOC2 MRPL27 NMD3 MIF4GD SMAD2 EIF3CL ZC3HC1 RO60 GEMIN5 RPL22 DCP1A RPS25 DDX18 IPO8 SAFB RPS23 DYNC1H1 DZIP1L WDR4 CLK1 SAP18 TEFM RPS11 SARS2 SNIP1 EDC4 CPEB3 NOL7 EDC3 CDK9 PEG10 EIF5A CWF19L1 CLK2 TUT7 EIF3H RBBP6 DCAF13 TSR2 DRG1 CDC5L TRMT10A NR0B1 DHX15 RPL7L1 TSR3 CELF5 BRCA1 RPL21 ABCF1 SKIC8 PTCD1 EIF4G1 RBM45 FXR1 KPNB1 DND1 RPL18A METTL2A PUM3 XPO7 ENOX1 TRMT1L RNASE9 SRPRA ENDOU RIOK1 LARP7 PRPF18 PSPC1 PRPF38B MRPL19 DDX19B PELO LSM1 NOP2 TENT4A SERBP1 ANGEL1 MEX3A NSA2 ELAVL4 EXOSC2 DDX46 GRWD1 YTHDF3 RNASE11 EEF1G RPF1 MRPL50 RAE1 MTIF3 RBMX SLIRP AARS1 ENOX2 RRP8 MAGOHB SPATS2L TCERG1 MRPL4 FARS2 GEMIN8 RARS2 SRSF10 HEATR1 TRNAU1AP DNAAF2 SRSF9 RBM24 RBM4B UTP18 SRP54 ZC3H4 EIF1B GEMIN6 RRS1 MEPCE RBPMS2 RNASE10 SUPT5H RPS24 MRPS18C RTF1 RBMS3 SART3 CPSF7 SMG8 DDX3X PCBP3 SNRPD2 PHAX KARS1 ELAC1 TCOF1 AGO3 XPO4 KHDRBS1 ATXN2L SHQ1 TRUB1 SETX RPUSD4 UBAP2 SURF6 SYNCRIP NUCLEOLIN RPP25L SLU7 N4BP1 LSM7 MRPL43 GTF2F1 TSR1 MBNL2 SUGP2 MRPL11 APOBEC3F WARS1 NOL8 USB1 DHX8 MAEL RNMT NONO CNOT11 DKC1 SF3A1 RPL13 MRPS15 RPF2 STN1 CANX CSDC2 TSFM STAU1 THUMPD2 ZNF385A ZNF239 DEK TRUB2 PUM1 YRDC ATXN1L PHF5A KAT8 IPO11 DDX21 CCDC86 SNUPN EWSR1 EEF1E1 PPIL3 SF3B2 POLDIP3 TNPO3 CWC22 MRPS7 AFF1 NUDT16 PAIP1 EXOSC10 MRPL18 LSM10 TYW3 SECISBP2L ACIN1 PSMA6 POLR2B SAMD4B PDCD11 RPL30 STRAP ERN2 MTRF1L C11orf68 SRSF5 C1QBP NGDN RNASEH1 ZFP36L1 RBMS2 PES1 DDX55 GPATCH1 RPS15 SMG6 EIF1AX LSG1 U2AF2 CNOT2 TYW2 EIF3J TSN TEX13A NSRP1 FASTK CPSF4L DDX54 EEF2K LARP1 HARS1 NOP10 TARDBP SMAD4 RBM12 PSIP1 PATL2 UPF2 DHX35 EIF3G TSLIG3C NYNRIN TRMT44 NUFIP2 SF3A2 FDXACB1 PARS2 YTHDC1 YARS1 TOP3B BZW2 NOP14 RNASEK PRPF6 PAIP2 AFF3 PAPOLB RRP1B MRPL17 AUH IPO7 EED BCLAF1 TSLIG3A DDX27 PABPN1L ARL6IP4 DDX47 PURG CD2BP2 RPS4X NANOS2 LSM12 ESS2 TENT5A DAP3 PRORP AGFG1 RPS15A PABPC3 PHRF1 ZC3H10 SNRNP70 LSM14B PRPF31 RNASE1 PDCD4 RPL36 MRPS25 ATXN2 RRP9 CPSF6 MRPS23 DUS1L MARF1 EIF2AK1 SYF2 PRDX1 NUP153 PCBP1 RTCB MRPS21 THOC6 NXF2B BCDIN3D ELAVL1 RPS19BP1 ZRANB2 TYW1 BYSL XAB2 TYW5 TENT2 RPL12 ZNF638 WRAP53 CCDC59 CWC25 GATC EIF2B5 DHX29 ZNF326 PIWIL2 RPS2 SCAF8 DDX20 RAVER2 APEX1 AIMP2 ZC3H12A XPO6 SF1 TBL3 CSTF2T WDR12 RPS20 EIF1AD CELF2 MATR3 RBM26 SMAD7 THUMPD3 SF3B4 GTF3A INTS12 FASTKD2 METTL1 APTX MRM2 RRP7A BAZ2A DDX17 ESRP1 FTSJ1 HNRNPH2 MKRN3 NOL12 THUMPD1 EIF3A SMNDC1 UBA1 EIF3I TDRD1 UTP20 NARS2 ZC3H7A SRP9 KHDC1L PTBP2 RPL35A ERI1 APOBEC3H TLR7 RDM1 DHX30 EIF2AK2 RPLP1 MRPL34 SUZ12 NUDT16L1 JAKMIP1 PCF11 THOC1 USP10 RSRC1 RNPS1 HNRNPA0 MSL3 MRPL23 RPL27 RBM7 UTP6 RBM3 EIF4E1B EXO1 BMS1 CSTF3 NOC2L GEMIN2 SRRM2 PPIE ASH1L SUPV3L1 ZNF598 ALKBH5 THOC7 RBMY1B KHSRP UPF1 SAMHD1 LUC7L3 RPL11 RRP12 POLRMT PCBP2 RIOK3 NPM1 DDX3Y TRMT10C RBM4 RPL35 PRIM1 RRP1 HNRNPA1 SRP68 FBL GEMIN7 TDRD5 RBM19 HNRNPH1 INTS2 APOBEC2 NXF3 DHX32 RBFOX1 TNRC6A MRPL24 ALKBH1 POLR2I RPS19 SND1 UTP14A CTU1 LONP1 YBX3 SRP72 LARP4 ANG IPO13 DHX40 QTRT1 ELAVL2 INTS6 TARS3 LSM3 MRPL9 RPL22L1 MRPS17 RAMAC PA2G4 ZCCHC14 RRP15 FBXO17 RBM8A MRPL37 DDX1 EEF1A1 XRN1 EXOSC5 EIF2AK4 ZCCHC2 INTS3 SRSF1 CAVIN1 RBPMS RPS16 SRRM1 WDR36 DNMT1 KHDRBS2 ZFR2 MKRN1 RPLP2 ZCCHC7 POLR2J NUFIP1 GSPT2 FRG1 CPSF3 MRPL55 AQR FARSA RBM42 PRPF3 SSU72 STRBP PTRH1 AGO2 EIF3D TARS1 RPL41 IMP4 TSEN54 PYM1 CNOT4 LRRC47 YTHDF2 EIF2S2 PAN3 ZCCHC24 TUT1 CASC3 SRP19 RBM44 MRPL10 HTATSF1 NCBP3 EIF2B2 BZW1 RBMY1E TERT MEX3B CMTR2 POLR2D EIF2D PLD6 MRPL44 SREK1 ALYREF RPL26L1 HNRNPA1L2 PUF60 GFM1 CELF6 LSM2 DHX38 CSTF1 RPL32 RBMY1A1 MRPL39 TRMT61B EPRS1 EIF3K SMG5 MRTO4 KHNYN FASTKD1 HNRNPLL PINX1 RPL19 CPEB1 TRMU HNRNPA2B1 RPL23 CNBP DZIP3 TAF9 HNRNPH3 HNRNPUL1 TTF2 RBMY1F NUTF2 PATL1 EEFSEC MOV10 SIDT1 PSMA1 DBR1 DDX25 HARS2 NSUN6 DDX53 PUM2 SNU13 DIS3L2 R3HCC1 SPOUT1 RPS17 SNRPA POLR2E TNPO2 TRMT112 DHX37 MRM1 SUGP1 CPEB4 DHX16 INTS1 MRPL12 RBMXL3 CRYZ EIF4G3 CARHSP1 PIWIL1 XRCC6 ERN1 RPL29 LSM11 NOL11 CHTOP PDCD7 SNRNP35 GTPBP3 BICC1 RBMXL2 EIF4E2 RARS1 RPL39 EIF4E PPIL4 SKIC2 RPL3L KIN AKAP17A VARS1 MRRF QKI RPS3A SF3B5 NOA1 RPS12 NANOS1 RPS9 CTU2 EIF4G2 HBS1L PUS7L SMG9 CPEB2 CELF1 PUS7 INTS6L TRMT2A MAZ MRPL15 DAZ1 EXOSC6 ZMAT2 TSEN15 EXOSC1 INTS10 IARS1 PRPF19 GATB ETF1 CMTR1 ATXN1 AKAP1 PPP1R10 SMN1 GCFC2 IMP3 HNRNPUL2 RPL39L TSNAX DUSP11 POLR1G HABP4 PURB ACO1 MARS2 TLR3 MRPL57 APOBEC1 PRKRA RNH1 EEF1AKMT2 CNOT7 ADAD1 HNRNPM RUVBL2 RPS26 DAZL DIS3L EIF3E PPWD1 AARS2 TRIM56 ERAL1 IFIT3 RPS6 UPF3A EIF5A2 RPS29 RBM5 AZGP1 ERI2 SRSF8 SNRPD1 NUDT21 CSTF2 PNPT1 ZMAT5 TSLIG3B SYMPK MRPL58 UBTF RPUSD3 GPATCH8 RBMY1J FAM120C MTERF4 BAZ2B HENMT1 G3BP2 THG1L DROSHA ADAT3 RBMS1 SRSF4 DDX60L RANBP2 DNAAF6 SAMD4A PARN CNOT10 SON REXO2 RPL14 MPHOSPH6 EIF4E3 PUSL1 RPL10L BARD1 HNRNPC EIF2S3B MRPL32 GTPBP4 TNPO1 SNRPC ZC3H12D MRPS26 HNRNPK PTRH2 DNTTIP2 NOP16 RPL13A TARBP2 NUP42 XRN2 DARS2 GRSF1 POLR2H EIF4A1 SARNP RPS5 NAT10 LARS1 RBM23 RPL5 ZMAT3 EIF2B3 EIF5B DDX6 U2AF1 IREB2 DZIP1 RBM28 IARS2 NOP9 ZGPAT DDX28 SFSWAP EXOG FXR2 RAN CTIF NSUN7 NXF1 CWC27 RPL36AL TDRD7 RBM15 GLE1 CDK5RAP1 PRPF40A RALY ZC3HAV1 SUPT6H PRPF39 RBM34 EIF6 MRPS16 DCP2 REXO4 GAPDH MRPL2 TRIM21 MRPL49 MRPS5 PPARGC1A RNASEH2C MRPL35 ERI3 ANGEL2 DHX58 POP7 AKAP8 ZC3HAV1L NCBP1 SART1 KHDRBS3 ADAR WBP4 UBA52 TRMT11 SNRPD3 DQX1 NANOS3 CMSS1 ZC3H18 WDR5 PIWIL3 SRPK2 MRPS12 RC3H1 POLR2G MSI2 POP5 RPL37 RBM33 MRPL52 PABPC4 EXOSC4 MRPL30 LRRFIP1 SLBP AKAP8L DGCR8 MRPL47 RPL4 ENDOG DDX10 PTRHD1 NFX1 ZNFX1 CPSF4 ILF3 LARP1B MRPS14 RPP40 DDX31 FUS SECISBP2 TDRD3 MRPS18A DIS3 HNRNPCL1 R3HCC1L RPL18 TPR MCTS1 RTCA FAU RIGI ZNF579 ELAVL3 TST A1CF NOC4L MRPS11 SLC4A1AP ASCC1 ZNF768 TSEN34 MRPL3 TXNL4A TFIP11 NOL10 DCPS RUVBL1 MRPL14 EIF3C ZCCHC8 LIN28A MECP2 DAZ4 RPS18 AAR2 TRMT5 LAS1L ALKBH8 HELZ RP9 RBM22 PIWIL4 RPS3 EEF1D FARSB ANKRD17 PIH1D2 PPIH THRAP3 DDX4 RIDA ZFP36L2 DUS2 U2AF1L4 CLASRP EBNA1BP2 APOBEC3G LRPPRC PAPOLG INTS5 UTP11 BOLL MRPL22 EIF3B LRRFIP2 DUS3L IGF2BP2 LSM14A TRMT1 ABT1 NPM3 METTL25B SRP14 CDC40 DDX24 RCL1 GTPBP2 KHDC1 NXF2 ZNF473 RBM12B DCP1B YBX1 ADAD2 TRMT2B SNRPE NOM1 CIRBP LARP6 DHX33 RANBP6 MEX3D MRPL38 PUS3 ZCCHC17 POLR2A RPS4Y1 PRP4K MRPL1 IPO5 ILF2 IFIH1 EEF2 UPF3B ENDOV CALR URB2 RTL3 ZC3H13 EXOSC7 PRPF8 QTRT2 PARP4 GFM2 MAK16 MRPS34 MVP RBMX2 LSM5 PAN2 SF3B1 MRPS10 EIF5 MRM3 TOP1 DNAJC21 TFB1M METTL14 RPS14 RPL34 CLK3 SRRM3 RANBP17 MRPL28 RPUSD2 TUT4 MRPS24 MKRN2 MTRF1 GAR1 EIF5AL1 PWP2 PUS10 DAZ3 RALYL MRPL20 CPSF2 NOVA1 RBM41 SRFBP1 POLR2J2 RPS27L SF3B3 RNASEH2A METTL3 SMG1 EMG1 TOE1 CWC15 LUC7L2 CWF19L2 ABCE1 RBM27 SCAF4 UTP15 DDX41 YBX2 SRSF7 SBDS EIF1AY PARP1 RBM18 SPEN RPS4Y2 CNOT1 EIF3M NIP7 EIF2A DRG2 CEBPZ DUS4L EIF1 PNN IFIT5 RSL24D1 XPOT DDX5 LARS2 TSEN2 MBNL1 RBFOX2 BOP1 REXO1 POLR2F TIA1 MSI1 ZFC3H1 FAM120A RBM20 YTHDF1 INTS9 RBM39 WDR3 USP39 PAIP2B TEP1 FMR1 NOC3L PTGES3L-AARSD1 SUB1 AFF4 SEPSECS CNP OAS1 WDR83 MRPS2 ISG20 DAZAP1 PARP12 NXT2 PPRC1 RNASE12 PRKDC DDX60 RNASE6 MRPL40 RNASEH2B RBM6 EIF2B1 NOP56 INTS11 OAS3 IPO9 NAA38 UTP23 L1TD1 TRMT13 API5 FASTKD4 GPKOW SNW1 WDR43 NPM2 LUC7L GPATCH4 NOVA2 DHX9 KGD4 PUS1 DDX39B THOC5 CRNKL1 ZC3H7B ADARB1 SRSF2 CNOT6L RBFOX3 ADAT2 SF3A3 RNASE2 SLTM ADARB2 ISY1 DYNLL1 ZNF106 MTO1 RPL8 NIFK RSL1D1 RBM14 ANKHD1 RPLP0 RNASEL LIN28B FTO XPO5 NSUN2 MRPS22 PIN4 FASTKD5 CNOT3 VARS2 WARS2 APOBEC4 RPL28 ZCCHC9 FUBP3 RRP36 EIF2B4 RRBP1 INTS8 MRPS30 BCLAF3 SCAF11 SNRNP40 RNGTT FASTKD3 MOV10L1 ISG20L2 IFIT1 HNRNPF PSTK RPL37A SRSF3 DIMT1 RPL17 RPP38 RBMXL1 EIF2S1 LENG9 DDX56 MRPL51 SAFB2 CNOT6 RPSA AARSD1 FTSJ3 PRPF40B MRPL13 MRPL54 RBM25 SMAD9 TENT4B NXT1 R3HDM2 PURA PTCD3 ZFP36 DDX23 EARS2 MRPL53 RPL38 NOL9 CNOT9 METTL2B IGF2BP1 DDX43 RNF17 ELAC2 HNRNPA3 FCF1 PIH1D1 MRPL45 DHX57 PABPC1L2B DNMT3B SETD1A MRPL41 SMAD3 NCBP2 MTFMT EXOSC8 PLRG1 CCNT2 SMAD1 DDX19A MRPL36 HNRNPU GUF1 NAF1 CARS2 RNPC3 MRPS35 NCBP2L DDX49 AGO4 PPARGC1B RPS27A RPP25 RPL10A CNOT8 POLR2J3 FIP1L1 CELF4 RPL27A TRIM25
Column: 12935_2021_2310_MOESM1_ESM.xlsx-S2-Additional_file_1_Table_S2_identification_of_RNA-binding_proteins
Caption: and normal tissues. The ratio of positive cells was defined as follows: 0 (< **1**)  Additional file 1: Table S1. Primary antibodies used for immunohistochemistry (IHC). Table S2. Identification of RNA-binding proteins. Table S3. Clinical information of all patients with intrahepatic cholangiocarcinoma. Table S4. Differentially expressed analysis of RBP. Table S5. Detailed information protein-protein interaction network. Table S6. Copy number variation data obtained from TCGA database. Table S7. Gene set enrichment analysis. Table S8. Univariate and multivariate Cox regression analysis for identifying idependently prognostic factors

Genes (1474): TRMT13 EXOSC6 FARSB TEFM SSB TSLIG3A REXO5 DDX51 SMG9 FAM120B PNRC2 ASH1L TSLIG3C UPF2 SNRPN FBL HABP4 SND1 REXO1 ZCCHC13 SNRPB2 SRSF6 SRSF1 LRPPRC DCP1B YTHDF3 RNASEK TYW1 LSM10 DROSHA CNOT11 CLASRP CARS2 DYNC1H1 APOBEC3H SRSF7 METTL14 PES1 RANBP6 EXOSC7 GEMIN5 FASTKD5 SARS1 ADAD2 UTP15 R3HCC1L IGHMBP2 RSL24D1 DDX31 KHNYN MRPL54 SARS2 XPO5 RRP1 UBA1 RPP25L EIF6 GARS1 IARS1 CARHSP1 ZFP36L1 DAZL STRBP SRSF4 CWC27 APTX CMSS1 NAT10 PUF60 XRN1 RPS8 ZCRB1 ESS2 G3BP2 BCLAF3 MKRN3 ARL6IP4 WDR43 CCNT1 RBM19 THOC2 EXOSC1 SNRPD2 RPL4 TOP1 HNRNPCL1 GSPT1 CSTF3 MAK16 TRMT11 RALYL NOA1 TSLIG3B CSDE1 DICER1 MRPL30 MTIF3 RTCA INTS3 EIF4A2 IPO11 DNAAF6 LARP7 ALKBH5 TDRD9 TRUB2 NUDT16 TNPO1 SNU13 CWF19L2 MRPL51 BZW1 U2AF2 PAIP2 RPL39L TUT1 EIF2AK3 ZCCHC24 RPS17 CNOT8 XRN2 CPSF7 ZC3H15 SREK1 TFAM EIF3B GEMIN2 XPOT DHX9 PURG SF3B2 METTL5 DDX55 TST RBM26 RPL31 RNH1 EIF5AL1 RPS3A PRPF38B HNRNPA0 WDR5 MRPL22 MRPL28 MCTS1 RNASE4 HNRNPUL1 RPL11 SNIP1 HNRNPD TRNT1 R3HDM1 IFIH1 ILF3 WDR46 GEMIN6 FXR2 IMP4 RPL12 MRPS9 ISG20L2 SMG8 RPP14 NPM1 MRPL16 SNRPB FARS2 RPL28 ZRANB2 ZRSR2 TLR8 ZC3H7B MRPS14 RBM44 CTU1 IFIT1 AGFG1 DDX50 RPS4Y1 RRP15 RNGTT SCAF1 DHX40 ZCCHC9 ZFP36 AIMP1 EEF2K MSL3 POP7 CPSF3 DDX4 KGD4 INTS2 YARS1 RNASE9 TRUB1 PUS1 DCPS MSI1 ELAC2 NOP9 IPO5 PCBP3 SRSF5 CNP SNRPA OAS1 BAZ2A GNL3 SMAD2 UTP23 REXO2 STN1 RIGI DNMT3B SF3A1 AGO1 ENOX2 EIF2B2 DDX10 KHDRBS2 DUS4L SNRPG LSM8 RBM33 RPL15 PPRC1 UTP18 NOL6 EIF4ENIF1 RBM45 YARS2 TRMT10B DHX30 POLR2G TDRD3 EIF5B ERI1 SRFBP1 POLR2B SART1 YTHDF2 NANOS2 MEX3C ZFR FASTK DARS2 LARP4 EFTUD2 PTBP1 AGO2 MRPS15 ZCCHC2 RPL13 RPUSD2 DBR1 NSUN5 CMTR1 RPL23A MRPL20 TSEN34 PPAN RP9 ELAVL3 EXOG RBM22 CDK5RAP1 FBLL1 PPWD1 HNRNPLL PTGES3L-AARSD1 NXT1 HNRNPF RTL3 EDC4 RNASET2 SRP54 GTF2F1 RBMY1B NANOS1 NOVA2 ZC3H3 ZNF622 RPL35 CALR3 RBM46 RPL13A MRPL12 RTF1 MRPS31 SCAF8 SMAD9 NOB1 METTL2A U2AF1 SERBP1 CHTOP U2SURP TENT4A INTS10 MRM3 SNRNP40 DNAJC17 TRIM71 TRMT2A MRPS2 UPF3A BICC1 DDX17 RBM5 RIOK1 MRPL43 BRCA1 RPL26 RNASE10 SEPSECS RBM17 NUP153 WDR83 PSPC1 IARS2 DDX42 MRPL3 CNOT9 RBM24 PAIP2B INTS11 PUS3 URM1 QKI BYSL DZIP1L BOP1 XPO1 RBMS3 NUP42 CEBPZ TUT7 RPL39 ADAT3 EIF3H AGO3 BOLL RALY ZC3H18 RBM41 RPL38 POLR2A YBX3 RPL24 NFX1 PPARGC1B NARS1 TSEN15 RPS13 SCAF4 PLD6 C1QBP MPHOSPH6 LSM14B EIF3J PABPC5 RPS3 TRMT10A ENDOU RNMT TRMT112 ADAT1 RBMS1 MTPAP EIF2D NUFIP2 CARS1 SWT1 AFF1 PARS2 DDX39A CLK4 LARS1 SYF2 RNASE7 IPO9 SRBD1 EXOSC3 TYW5 EPRS1 DUS1L RPS21 ZNF326 CELF5 TRMT44 EXO1 METTL25B POLR2D HNRNPUL2 RBM12B MRPL48 SYMPK BZW2 GFM1 INTS6L PSMA6 ADAT2 DRG1 RNASE8 PTRH1 NARS2 RBM10 ALKBH1 GATB HNRNPA3 ACIN1 ADARB1 HBS1L DDX24 MRPS6 URB2 TXNL4A TRMU CCAR1 ABCE1 SRSF2 DAZ3 IGF2BP3 PPP1R8 TTF2 ZNF638 ZC3H8 SYNCRIP RBFOX2 LARS2 YRDC DHX36 EIF5 RNASE13 SETD7 CCAR2 EIF2B5 WARS2 PSIP1 TARS1 NOL8 IFIT3 SAFB2 GLE1 MOV10L1 ESF1 CDC5L RPP30 ESRP2 CELF2 NIFK HNRNPR PARN ADARB2 DZIP3 IGF2BP1 TUFM CTIF EIF3G EXOSC4 MTRF1L QTRT1 ZCCHC7 MRRF EIF2AK2 POLR2J EIF4B MIF4GD PCBP1 RPL27 HENMT1 MRPS22 DDX18 RNF113B CNOT10 CD2BP2 RBBP6 SPEN EIF5A2 NANOS3 PABPC1 SMG7 MATR3 RRP12 RPP38 TARS2 G3BP1 SON SLBP RPL10 CPSF4L TRMT1L RRP1B RBPMS HARS2 ZC3HC1 DUS3L VARS2 RPUSD4 DDX19A CPSF6 DDX3Y SMG1 WBP4 PNO1 SART3 YBX1 RPF1 SSU72 TDRD6 RPS27L RPL41 MBNL2 PARP1 ZC3HAV1L MRPL57 DDX3X POP5 RANBP2 NUCLEOLIN SRRM4 ERAL1 SNRPF RANBP17 GTPBP3 SF3B1 EIF3A RPS20 UBTF IREB2 EIF2S3 SF3B3 RBMXL3 ZCCHC17 ZNF473 YTHDC2 RRP7A CRYZ ZNF768 ENDOG SMG5 IPO4 SRSF11 KHSRP THOC3 HNRNPA1L2 PURA RAE1 RPP40 SMAD3 RNASE6 MRPL23 MRM2 PTCD2 DDX46 ILF2 AAR2 RPL36 NCBP2L CPEB1 LIN28B HNRNPA2B1 POLR1E EARS2 EZH2 SRPK2 EXOSC8 RPL6 RPL5 ZGPAT FASTKD3 TYW3 RPL7L1 RPL18 GUF1 PTBP3 NOC4L CIRBP FAM120A MEX3D DIS3 TRMT1 NSUN4 ZNFX1 SETD1A MAEL RBM38 EIF3CL R3HDM2 RRBP1 RPS12 RBMY1A1 DALRD3 TLR3 CAPRIN1 DHX8 NOP56 RC3H1 FTSJ3 MTRF1 DHX29 PAPOLA TFB2M PSMA1 PRPF40B INTS1 PABPC4L SLC4A1AP FCF1 RPS2 PPARGC1A SAMHD1 PAPOLG MRPS26 MRPS17 IPO13 UHMK1 DDX1 MTREX APOBEC3F AKAP8L ERN2 TRMT2B ZFR2 CTU2 NKRF INTS12 DHX57 SPATS2 HNRNPH3 PTBP2 APEX1 SF1 MRPL18 INTS7 EIF4G2 THOC6 MEPCE MRPL14 THOC7 RC3H2 QTRT2 TEP1 PIWIL4 DDX21 MRPL19 RBMY1D EEFSEC MTO1 PA2G4 LRRC47 HEXIM1 EIF4G1 RIOK2 RPS19 MRPS10 DDX27 EEF1G RNASEH2A NSRP1 IGF2BP2 LARP1B DDX56 RBM11 ZFC3H1 POLR2E SNRNP25 PNN MTFMT RPS6 NUFIP1 MRPL40 DDX60 SLTM ZFP36L2 EIF2S2 TGS1 TRA2B KHDC1 NR0B1 RPS16 RPS25 SUZ12 PRPF39 EIF2AK1 DDX41 TYW2 ZC3H7A RARS1 SECISBP2L RPS9 DENR MRPL32 RPS15 INTS4 SRRM1 TFIP11 ZC3H13 TSNAX TOE1 EFL1 ZMAT2 CAVIN1 EIF4E PAN2 DUS2 RNASE11 EIF3L EIF3K INTS5 PRDX1 TRIT1 TFB1M EIF1AD RPL23 RIDA CWC22 MBNL3 LSG1 KHDRBS3 NCBP3 AFF3 EXOSC9 RBM39 MRPL1 RPL29 CNOT6L NHP2 MRPL15 MVP RTCB RPF2 MRPL44 RPUSD1 POLR2H DHX35 KHDRBS1 RPS27 TRMT6 ABT1 EIF1B FARSA CNOT2 RPL26L1 SRA1 RBM20 MRPL39 PQBP1 SAFB TRIM21 AFF4 RPL10A MEX3B MARS1 IFIT1B RPL9 MRPL53 RBM48 TDRD10 PPIL3 BRIX1 PEG10 DND1 CLP1 GNL2 ALYREF ANGEL2 FYTTD1 NSUN7 SNUPN ISY1 DAP3 LRRFIP2 C11orf68 MRPS25 GRWD1 CELF4 LIN28A TSR1 EIF4E1B CSTF2T IMP3 CELF6 REPIN1 SFSWAP RPL37 AARS2 SECISBP2 MRPL38 GATC EIF3C UTP11 EIF3D METTL3 RPL36AL SIDT2 TNRC6B NOC3L LCMT2 HEATR1 SNRNP70 R3HCC1 NOP53 UBAP2 NOL9 BARD1 SFPQ DHX33 AARSD1 STAU1 GPATCH1 PPIL4 TARBP1 RNASE12 RBM23 NPM2 XRCC6 CDC40 NOL7 AKAP8 MRPL42 POLR1G TERT RBMX UNK PSTK TRMT10C FMR1 KPNB1 NOP2 RPP25 EEF1A1 DDX59 RBM25 ZMAT5 MRPL21 ZC3HAV1 RNPC3 WARS1 TDRD5 RBMY1F RPL7 TRMT61B EXOSC10 RBMS2 DIMT1 HINT3 METTL2B PPIH PRPF6 RBM12 SUGP2 PABPC4 AGO4 TDRD15 PRIM1 MRPS18A BCLAF1 XPO7 FASTKD4 TNPO3 DAZ2 STAU2 API5 MRPS30 PABPC1L SLIRP RPL21 SNRNP35 ATXN1 FMC1-LUC7L2 RPS27A RPL27A ASCC1 EIF4G3 DHX32 MRPL34 KAT8 CPSF4 CNOT1 RPS23 ZCCHC8 RPSA CNOT7 PRPF19 PNPT1 POLR2J2 RSRC1 ATXN2 MTRFR MAGOHB FUS GRSF1 MRPS33 POLR2L MRPS16 GEMIN8 PABPN1L ENOX1 ADAR CSDC2 ISG20 SNRPC GAR1 TNPO2 BAZ2B NOLC1 BCDIN3D SRP9 CLK1 PURB RSL1D1 DHX37 ERI3 MRPL47 MRPL36 ZC3H6 TRMT5 PRPF18 APOBEC2 JAKMIP1 NONO CHERP SMAD7 MRPS35 GAPDH RPS10 PDE12 SMG6 USP10 THOC1 PABPC3 HNRNPH2 SETX SMNDC1 TOP3B RPS11 QRSL1 DDX43 PTGES3 RBM15 LSM4 RPS15A UBAP2L NSA2 UPF3B EEF1A2 TXNL4B SAMD4B GEMIN4 APOBEC3G SMAD4 RNF17 FASTKD2 PRPF8 NOL11 ZNF598 QARS1 RBM42 POLR2F GPATCH4 MPHOSPH10 RBM43 NOP14 LSM3 PUS7L INTS8 INTS9 NYNRIN NXF3 SF3B4 POLR2K HNRNPAB XPO6 SCAF11 NOCT SMAD6 POLDIP3 ZNF579 LAS1L PAN3 SNRNP48 WDR36 APOBEC1 GPATCH8 EIF4E3 HNRNPK U2AF1L4 PRPF31 PCBP4 GNL3L HDLBP PUS7 POP4 MRPS12 RNASE2 PRPF38A ZC3H4 HNRNPM AK6 MRPS34 RNASEH1 THUMPD1 DDX23 DHX34 TRA2A CPEB4 RNPS1 RCL1 CAPRIN2 DARS1 RBPMS2 MRPL55 SNRPE HNRNPDL CLK2 RPL17 PIWIL3 GCFC2 CELF1 RPL18A NPM3 EEF1B2 ADAD1 XAB2 LARP1 MRPL10 MAGOH CMTR2 ANGEL1 RRP36 RBMXL2 PDCD11 ZMAT3 GTF3A FUBP1 TSEN54 CLK3 IPO8 PATL1 ZNF346 URB1 SNW1 PHRF1 SRSF12 SAMD4A RPS28 SIDT1 EBNA1BP2 THG1L NUTF2 STRAP CNOT3 NGDN TENT5A SPOUT1 RBM14 ATXN2L LUC7L RO60 RPL3 PARK7 PLRG1 PDCD4 KIN RNASEH2C EIF2B4 MRPS24 MRPS5 MRPL33 PABPN1 SUPT6H EIF2S3B CNOT4 CCDC86 EIF1AY TDRD12 CCNT2 TRPT1 POLR2I SARNP KARS1 NSUN2 SRP19 NOM1 LSM7 ZC3H14 RBM28 RBMY1J NSUN3 RBM34 EXOSC5 MRPS27 TLR7 TARS3 IFIT2 TSEN2 HNRNPH1 AUH PUM2 CSTF1 RPLP0 MYEF2 TRNAU1AP MRPL37 SF3A2 ZCCHC14 NIP7 RPL10L DRG2 MRPL41 SMAD1 LSM11 DIS3L HEXIM2 RBMX2 RPL19 WDR12 HNRNPU DGCR8 USP39 CCDC59 NSUN6 TRIM25 PUS10 RPL30 TNRC6C EIF2B1 PARP4 MKRN1 TRMT61A CANX HTATSF1 RPL22 SRP68 DQX1 THOC5 SNRPD1 OASL AEN TSR3 MRPL2 RNASE3 DDX54 DDX25 ZNHIT6 BUD13 RPS14 RRP8 PRKDC TRDMT1 LSM5 SF3B5 N4BP1 DDX20 RPL22L1 TSFM SPATS2L MRPL52 WDR4 MRPS28 EIF1 ERN1 THRAP3 RPL32 LUC7L3 EIF5A TCOF1 HARS1 GEMIN7 RBM4 MARF1 CPSF2 MRPL4 PRPF4 ZC3H12C CRNKL1 MTHFSD DDX49 MEX3A FUBP3 MOV10 RBMY1E DAZ1 RBFOX1 YBX2 FTO POP1 YTHDF1 SRSF3 DDX53 TPR RPUSD3 RPLP2 CPEB3 FASTKD1 RBMXL1 NUDT16L1 OAS3 XPO4 ESRP1 NOL10 DYNLL1 PRPF40A MRPL27 ANKRD17 TARBP2 PELO PIWIL2 MTERF4 WDR3 PNLDC1 ELAVL2 RARS2 RPL8 PTRH2 RPL3L BMS1 ERI2 MECP2 AKAP17A MSI2 PINX1 PRORP SMN2 DNMT1 PHF5A MRPS11 RAVER1 SMAD5 MRPL50 CASC3 THUMPD3 MRPL46 RAMAC ELAVL1 TENT4B RBM47 SUGP1 DCAF13 AZGP1 LSM12 TUT4 THUMPD2 RRP9 EIF4A3 EEF1D DNAJC21 RAN EDC3 SNRNP200 MRPL17 EXOSC2 SLU7 MKRN2 WRAP53 PTCD3 EIF2A MRPL11 CPSF1 PAIP1 SNRNP27 RNASEL IPO7 UBA52 GTPBP4 RNASE1 PPIE SNRPA1 MRPL35 MRPS18C EEF1E1 EED LSM6 TDRD1 RPS29 SETD1B RPS4X ZNF385A SF3B6 PWP2 RUVBL1 MRPL49 UTP14A NOP10 MRTO4 ZC3H11A SUPT4H1 SRSF9 ZC3H12D ZNF106 LONP1 CPEB2 DDX47 RBM18 PDCD7 SUPT5H RUVBL2 EIF1AX TDRD7 APOBEC4 AKAP1 RPS24 TSN RBM6 PTCD1 CALR LSM1 SHQ1 FIP1L1 RPL37A ACO1 MRPS7 PRP4K RPL34 RNASEH2B ALKBH8 L1TD1 NOP58 MRPL24 DNAAF2 DCP2 RBM4B RBM7 CWF19L1 RPL35A EEF2 ZNF239 UNKL HNRNPL MRPS23 EIF3E REXO4 NXF2B DUSP11 EWSR1 DZIP1 DDX60L RNF113A EIF2B3 PIH1D1 HELZ2 SKIC8 TDRKH PARP12 SAP18 PRKRA GTPBP2 CNBP SRP72 ELAC1 SRP14 METTL1 PTRHD1 SMN1 NCBP1 TIA1 ARHGEF28 RBM3 DDX28 GTPBP1 UTP3 DEK PUSL1 NCBP2 TIAL1 MBNL1 NAA38 PHAX PUM1 PYM1 IFIT5 UPF1 NOC2L RPLP1 TRIM56 TARDBP DHX38 MARS2 AARS1 SNRPD3 FAU NXT2 ETF1 EIF2S1 DNTTIP2 EIF2AK4 EIF4E2 CSTF2 MTIF2 TBL3 TSR2 PIWIL1 SRRT NUDT21 SUPV3L1 PATL2 PCBP2 CDK9 RRS1 RIOK3 PCF11 NXF1 NOL3 HNRNPC DKC1 ATXN1L EIF3M MRPL13 DHX15 RBM27 TNRC6A LRRFIP1 RPS19BP1 ZC3H10 GTPBP10 FAM120C CNOT6 ELAVL4 RPL14 NOVA1 SRPRA C1D DAZAP1 SF3A3 EIF4A1 LARP4B PUM3 NAF1 UTP6 ENDOV MAZ TIPARP UTP20 RPS5 DAZ4 LARP6 GFM2 MRPL58 HNRNPA1 MRPL9 ANKHD1 TCERG1 SUB1 DIS3L2 HELZ TENT2 ANG RAVER2 UTP14C RPS7 SBDS EIF3I A1CF CELF3 ZC3H12B USB1 PIN4 RPS26 POLRMT AQR PAPOLB KRR1 CACTIN AIMP2 NMD3 INTS6 ZC3H12A OAS2 NOP16 EEF1AKMT2 SRRM2 FXR1
Column: 12935_2021_2310_MOESM1_ESM.xlsx-S2-Unnamed_2

Paper: PMC8649993 (part 1 of 2)
